Gene lists read by software from the paper's tables and supplementary files (Rummagene). Names were converted to human gene symbols, whatever the organism studied; row order is not kept.

Genes (36): MAGED2, ERMAP, GHR, VPS51, POLDIP3, SUMO1, GREB1, TENM2, ERN1, LYPD6, HIVEP3, IL17RD, CEMIP, TCERG1, PYCR1, EIF2A, NLN, PHF7, SNAPC4, TENM1, ENY2, PUM1, TP53, ETFRF1, MXD3, TENM4, FRMD6, DOC2B, MBNL2, DPP10, GJA9, SLC36A2, KALRN, CYTIP, RASD1, KIAA1217
Column: fgene-07-00052.nxml--Gene_symbol_HUMAN
Caption: eight hundred and ten SNPs in 37 human homologs of mouse candidate genes (Table **1**)  List of genes whose expression in different mouse brain areas was significantly correlated with percentage of premature responses in the long ITI session of the 5-CSRTT using a false discovery rate of 0.05GREB1No homologKIAA1217NLNPYCR1TP53MXD3ERN1DPP10GHRSUMO1LYRM5KIAA1199SLC36A2PHF7HIVEP3PUM1FRMD6TENM2RASD1MLL2IL17RDMAGED2ENY2POLDIP3SNAPC4TCERG1TENM4DOC2BCYTIPERMAPATFZIPVPS51SUBUSELEMBP1KALRNMBNL2LYPD6EIF2ATENM1GJA9

Paper: PMC4823271
